Gene lists read by software from the paper's tables and supplementary files (Rummagene). Names were converted to human gene symbols, whatever the organism studied; row order is not kept.

Genes (8): CXCL12, CXCL10, CCL5, NEFL, CXCL8, CX3CL1, CXCL9, CCL2
Column: ijms-21-01989.nxml--Protein
Caption: fluids such as blood, serum, or plasma are measured, as well as in CSF (**Table 1**)  Promising Alzheimer’s disease biomarkers variations. EA = AD early stage, NA = Not available information about the stage of the disease or MMSE. * [56]NeurograninCCL2CXCL8CXCL10CXCL12NFLCCL5CX3CL1CXCL9

Paper: PMC7139967
